Paper: PMC6561723
Source: Rummagene, which extracts columns of genes from supplementary tables. Genes are given as human symbols even where the study used another organism, and not in the table's order.

Column: mmc2.xlsx-20170310_library_list-marker; mmc5.xlsx-Table_S3_signed-BP-R2_matrix-marker
Caption: proteins (Couzens et al., 2013). The generated 541 kinase and 108 phosphatase expression clones (**Table S1**)  Table S1. Full List of POIs, Related to Figure 1
Genes (593): AAK1 ABL1 ABL2 ACVR1 ACVR1B ACVR1C ACVR2A ACVR2B ACVRL1 ADCK1 ADCK2 ADPGK AGK AK1 AK2 AK3 AK4 AK7 AK8 AKT1 AKT3 ALDH18A1 ALK ALPK1 ALPK2 AMHR2 ARAF ARSG ATMIN ATP23 AURKA AURKB AURKC AXL BCKDK BLK BMP2K BMPR1A BMPR1B BMX BRAF BRD3 BRD4 BRSK1 BRSK2 BTK BUB1 BUB1B C17orf75 CALM1 CALM2 CALM3 CAMK1 CAMK1D CAMK1G CAMK2A CAMK2B CAMK2D CAMK2G CAMK4 CAMKK1 CAMKK2 CAMKV CARD11 CASK CCL2 CCL4 CD2 CDC25A CDC25C CDC42BPG CDK10 CDK15 CDK16 CDK17 CDK19 CDK2 CDK20 CDK3 CDK4 CDK5 CDK5R1 CDK6 CDK7 CDK9 CDKL1 CDKL2 CDKL3 CDKL4 CDKN3 CERT1 CHEK2 CHKA CIB1 CIB4 CKB CKM CKMT1A CKMT2 CKS1B CKS2 CLK1 CLK2 CLK3 COASY COQ8A COQ8B CRKL CSF1R CSK CSNK1A1 CSNK1A1L CSNK1D CSNK1E CSNK1G1 CSNK1G2 CSNK1G3 CSNK2A1 CSNK2B CTDSP2 CYCS DAPK1 DAPK2 DAPK3 DCAKD DCK DCLK2 DDR1 DDR2 DGKA DGKB DGKG DGKK DGUOK DLG1 DLG3 DSTYK DTYMK DUSP11 DUSP12 DUSP14 DUSP15 DUSP16 DUSP19 DUSP23 DUSP26 DUSP4 DUSP7 DYRK1B DYRK2 DYRK3 DYRK4 EEF2K EGFR EIF2AK2 EIF2AK4 EPHA1 EPHA2 EPHA3 EPHA4 EPHA6 EPHB1 EPHB4 EPHB6 ERBB2 ERBB3 ERN1 ETNK1 ETNK2 EYA2 EYA3 FASTK FASTKD1 FASTKD2 FASTKD5 FCSK FER FES FGFR1 FGFR2 FGFR3 FGFRL1 FGR FLT1 FLT3 FLT4 FN3K FN3KRP FRK FXN FYN GALK1 GALK2 GCK GK GK2 GK5 GLYCTK GRK2 GRK3 GRK6 GRK7 GSAP GSK3A GTF2H1 GUK1 HACD1 HASPIN HCK HIPK1 HIPK2 HIPK3 HIPK4 HK1 HK2 HK3 HKDC1 HSPB8 IKBKE ILK ILKAP INSRR IP6K1 IP6K2 IP6K3 IPMK IPPK IRAK2 IRAK3 IRAK4 ITK ITPKB JAK1 JAK3 KDR KHK KSR1 KSR2 LAMTOR3 LATS1 LATS2 LCK LIMK1 LIMK2 LMTK2 LRGUK LRRK2 LYN MAGI1 MAK MAP2K1 MAP2K2 MAP2K5 MAP2K6 MAP2K7 MAP3K11 MAP3K12 MAP3K14 MAP3K15 MAP3K19 MAP3K2 MAP3K20 MAP3K5 MAP3K6 MAP3K7 MAP3K8 MAP4K1 MAP4K2 MAP4K4 MAP4K5 MAPK1 MAPK10 MAPK12 MAPK13 MAPK14 MAPK3 MAPK4 MAPK6 MAPK8 MAPKAPK2 MAPKAPK3 MARK2 MARK3 MAST1 MAST2 MASTL MATK MDP1 MET MEX3B MINK1 MKNK1 MKNK2 MOS MPP1 MPP2 MPP3 MPP4 MPP7 MST1R MTM1 MTMR4 MTMR6 MTMR8 MVK MYLK2 MYO3B NADK NAGK NEK10 NEK11 NEK2 NEK3 NEK4 NEK5 NEK6 NEK7 NEK8 NEK9 NLK NME1 NME1-NME2 NME2 NME3 NME4 NME5 NME6 NME7 NME8 NMRK2 NPR2 NRBP1 NTPCR NTRK1 NTRK2 NTRK3 NUAK2 NUP62 OXSR1 PAK2 PAK4 PAK5 PAK6 PALS1 PANK3 PANK4 PAPSS1 PAPSS2 PBK PCK2 PDGFRA PDGFRB PDGFRL PDIK1L PDK1 PDK3 PDK4 PDP2 PDPK1 PDXK PFKFB1 PFKFB3 PFKL PFKM PFKP PGK1 PGK2 PHKA1 PHKA2 PHKB PHKG1 PHKG2 PHPT1 PI4K2A PI4K2B PI4KA PI4KB PIK3C2G PIK3C3 PIK3CA PIK3CB PIK3CG PIK3R1 PIK3R3 PIK3R4 PIK3R5 PIKFYVE PIM1 PIM2 PINK1 PIP4K2A PIP4K2C PIP5K1A PIP5K1B PIP5KL1 PKDCC PKLR PKM PKMYT1 PLK1 PLK2 PLPP2 PLPP3 PLXNA3 PLXNA4 PLXNB2 PMVK PNCK PPEF1 PPM1A PPM1B PPM1D PPM1F PPM1G PPM1K PPM1M PPP1CA PPP1CB PPP1CC PPP1R3C PPP2CA PPP2CB PPP2R1A PPP2R1B PPP2R2A PPP2R2B PPP2R2C PPP2R2D PPP2R5C PPP3CA PPP3CC PPP3R1 PPP4C PPP5C PPP6C PRKAA1 PRKAA2 PRKAB1 PRKAB2 PRKACA PRKACB PRKACG PRKAG1 PRKAG2 PRKAG3 PRKAR1A PRKAR1B PRKAR2A PRKAR2B PRKCA PRKCB PRKCE PRKCH PRKCI PRKCQ PRKCZ PRKD1 PRKD2 PRKG1 PRKG2 PRKX PRP4K PRPS1 PRPS2 PSKH1 PTK2 PTK2B PTK6 PTK7 PTP4A1 PTP4A2 PTP4A3 PTPN1 PTPN18 PTPN20 PTPN22 PTPN23 PTPN4 PTPN5 PTPN6 PTPN7 PTPRA PTPRE PTPRK PTPRN PTPRO PTPRS PXK RAF1 RBKS RET RFK RIOK1 RIOK2 RIOK3 RIPK1 RIPK2 RNGTT ROR2 RP2 RPS6KA1 RPS6KA2 RPS6KA3 RPS6KA4 RPS6KA5 RPS6KA6 RPS6KB1 RPS6KB2 RPS6KC1 RPS6KL1 SCYL1 SCYL2 SCYL3 SGK1 SGK2 SGK3 SH3BP4 SH3BP5 SH3BP5L SIK3 SLAMF6 SNRK SNX16 SPHK1 SPHK2 SRC SRPK1 SRPK2 SRPK3 SSH2 SSH3 STK11 STK16 STK17B STK24 STK25 STK3 STK32A STK32B STK32C STK33 STK38 STK38L STK40 STRADA STYK1 SYK TAB1 TAOK3 TBK1 TEC TESK1 TESK2 TGFBR1 TGFBR2 TGFBR3 TIE1 TK1 TKFC TLK1 TLK2 TNK1 TNNI3K TNS3 TP53RK TPK1 TPR TPTE TRIB2 TRIB3 TRIM27 TRPM7 TSSK1B TSSK3 TSSK6 TTK TWF1 TWF2 TYK2 TYRO3 UCK2 UHMK1 ULK2 ULK3 ULK4 VRK1 VRK2 VRK3 WHR1 WNK1 XYLB YES1 ZAP70

Column: mmc2.xlsx-20170310_library_list-GENE
Caption: proteins (Couzens et al., 2013). The generated 541 kinase and 108 phosphatase expression clones (**Table S1**)  Table S1. Full List of POIs, Related to Figure 1
Genes (605): AAK1 ABL1 ABL2 ACP1 ACP3 ACVR1 ACVR1B ACVR1C ACVR2A ACVR2B ACVRL1 ADCK1 ADCK2 ADPGK AGK AK1 AK2 AK3 AK7 AK8 AKT1 AKT3 ALDH18A1 ALK ALPK1 ALPK2 AMHR2 ARAF ARSG ATMIN ATP23 AURKA AURKB AURKC AXL BCKDK BLK BMP2K BMPR1A BMPR1B BMX BRAF BRD3 BRD4 BRSK1 BRSK2 BTK BUB1 BUB1B C17orf75 CALM1 CALM2 CALM3 CAMK1 CAMK1D CAMK1G CAMK2A CAMK2B CAMK2D CAMK2G CAMK4 CAMKK1 CAMKK2 CAMKV CARD11 CASK CCL2 CCL4 CD2 CDC25A CDC25C CDC42BPG CDK10 CDK15 CDK16 CDK17 CDK19 CDK2 CDK20 CDK3 CDK4 CDK5 CDK5R1 CDK6 CDK7 CDK9 CDKL1 CDKL2 CDKL3 CDKL4 CDKN3 CERT1 CHEK2 CHKA CIB1 CIB4 CKB CKM CKMT1A CKMT2 CKS1B CKS2 CLK1 CLK2 CLK3 COASY COQ8A COQ8B CRKL CSF1R CSK CSNK1A1 CSNK1A1L CSNK1D CSNK1E CSNK1G1 CSNK1G2 CSNK1G3 CSNK2A1 CSNK2B CTDSP2 CYCS DAPK1 DAPK2 DAPK3 DCAKD DCK DCLK2 DDR1 DDR2 DGKA DGKB DGKG DGKK DGUOK DLG1 DLG3 DLGAP5 DSTYK DTYMK DUSP10 DUSP11 DUSP12 DUSP14 DUSP15 DUSP16 DUSP19 DUSP22 DUSP23 DUSP26 DUSP3 DUSP4 DUSP6 DUSP7 DYRK1B DYRK2 DYRK3 DYRK4 EEF2K EGFR EIF2AK2 EIF2AK4 EPHA1 EPHA2 EPHA3 EPHA4 EPHA6 EPHB1 EPHB4 EPHB6 ERBB2 ERBB3 ERN1 ETNK1 ETNK2 EYA2 EYA3 FASTK FASTKD1 FASTKD2 FASTKD5 FCSK FER FES FGFR1 FGFR2 FGFR3 FGFRL1 FGR FLT1 FLT3 FLT4 FN3K FN3KRP FRK FXN FYN GALK1 GALK2 GCK GK GK2 GK5 GLYCTK GRK2 GRK3 GRK6 GRK7 GSAP GSK3A GTF2H1 GUK1 HACD1 HASPIN HCK HIPK1 HIPK2 HIPK3 HIPK4 HK1 HK2 HK3 HKDC1 HSPB8 IKBKE ILK ILKAP INSRR IP6K1 IP6K2 IP6K3 IPMK IPPK IRAK2 IRAK3 IRAK4 ITK ITPKB JAK1 JAK3 KDR KHK KSR1 KSR2 LAMTOR3 LATS1 LATS2 LCK LIMK1 LIMK2 LMTK2 LRGUK LRRK2 LYN MAGI1 MAK MAP2K1 MAP2K2 MAP2K5 MAP2K6 MAP2K7 MAP3K11 MAP3K12 MAP3K14 MAP3K15 MAP3K19 MAP3K2 MAP3K20 MAP3K5 MAP3K6 MAP3K7 MAP3K8 MAP4K1 MAP4K2 MAP4K4 MAP4K5 MAPK1 MAPK10 MAPK12 MAPK13 MAPK14 MAPK3 MAPK4 MAPK6 MAPK8 MAPKAPK2 MAPKAPK3 MARK2 MARK3 MAST1 MAST2 MASTL MATK MDP1 MET MEX3B MINK1 MKNK1 MKNK2 MOS MPP1 MPP2 MPP3 MPP4 MPP7 MST1R MTM1 MTMR14 MTMR4 MTMR6 MTMR8 MVK MYLK2 MYO3B NADK NAGK NEK10 NEK11 NEK2 NEK3 NEK4 NEK5 NEK6 NEK7 NEK8 NEK9 NLK NME1 NME1-NME2 NME2 NME3 NME4 NME5 NME6 NME7 NME8 NMRK2 NPR2 NRBP1 NTPCR NTRK1 NTRK2 NTRK3 NUAK2 NUP62 OXSR1 PAK2 PAK4 PAK5 PAK6 PALS1 PANK3 PANK4 PAPSS1 PAPSS2 PBK PCK2 PDGFRA PDGFRB PDGFRL PDIK1L PDK1 PDK3 PDK4 PDP2 PDPK1 PDXK PFKFB1 PFKFB3 PFKL PFKM PFKP PGK1 PGK2 PHKA1 PHKA2 PHKB PHKG1 PHKG2 PHPT1 PI4K2A PI4K2B PI4KA PI4KB PIK3C2G PIK3C3 PIK3CA PIK3CB PIK3CG PIK3R1 PIK3R3 PIK3R4 PIK3R5 PIKFYVE PIM1 PIM2 PINK1 PIP4K2A PIP4K2C PIP5K1A PIP5K1B PIP5KL1 PKDCC PKLR PKM PKMYT1 PLK1 PLK2 PLPP2 PLPP3 PLXNA3 PLXNA4 PLXNB2 PMVK PNCK PPEF1 PPM1A PPM1B PPM1D PPM1F PPM1G PPM1K PPM1M PPP1CA PPP1CB PPP1CC PPP1R3C PPP2CA PPP2CB PPP2R1A PPP2R1B PPP2R2A PPP2R2B PPP2R2C PPP2R2D PPP2R3B PPP2R5C PPP3CA PPP3CC PPP3R1 PPP4C PPP5C PPP6C PRKAA1 PRKAA2 PRKAB1 PRKAB2 PRKACA PRKACB PRKACG PRKAG1 PRKAG2 PRKAG3 PRKAR1A PRKAR1B PRKAR2A PRKAR2B PRKCA PRKCB PRKCE PRKCH PRKCI PRKCQ PRKCZ PRKD1 PRKD2 PRKG1 PRKG2 PRKX PRP4K PRPS1 PRPS2 PSKH1 PTK2 PTK2B PTK6 PTK7 PTP4A1 PTP4A2 PTP4A3 PTPN1 PTPN18 PTPN2 PTPN20 PTPN22 PTPN23 PTPN4 PTPN5 PTPN6 PTPN7 PTPN9 PTPRA PTPRE PTPRF PTPRK PTPRN PTPRO PTPRS PXK RAF1 RBKS RET RFK RIOK1 RIOK2 RIOK3 RIPK1 RIPK2 RNGTT ROR2 RP2 RPS6KA1 RPS6KA2 RPS6KA3 RPS6KA4 RPS6KA5 RPS6KA6 RPS6KB1 RPS6KB2 RPS6KC1 RPS6KL1 SCYL1 SCYL2 SCYL3 SGK1 SGK2 SGK3 SH3BP4 SH3BP5 SH3BP5L SIK3 SLAMF6 SNRK SNX16 SPHK1 SPHK2 SRC SRPK1 SRPK2 SRPK3 SSH2 SSH3 STK11 STK16 STK17B STK24 STK25 STK3 STK32A STK32B STK32C STK33 STK38 STK38L STK40 STRADA STYK1 SYK TAB1 TAOK3 TBK1 TEC TESK1 TESK2 TGFBR1 TGFBR2 TGFBR3 TIE1 TK1 TKFC TLK1 TLK2 TNK1 TNNI3K TNS3 TP53RK TPK1 TPR TPTE TRIB2 TRIB3 TRIM27 TRPM7 TSSK1B TSSK2 TSSK3 TSSK6 TTK TWF1 TWF2 TYK2 TYRO3 UCK2 UHMK1 ULK2 ULK3 ULK4 VRK1 VRK2 VRK3 WHR1 WNK1 XYLB YES1 ZAP70

Column: mmc6.xlsx-Table_S2_catalytically_inactive-marker
Caption: the measured network, with a total of 17 pairs of strong signaling relationships detected (**Table S5**)  Table S5. Non-catalytic Kinases, Related to Figure 3
Genes (23): CAMKV CASK EPHB6 ERBB3 HASPIN ILK IRAK2 KSR1 KSR2 NRBP1 PTK7 RPS6KC1 RPS6KL1 SCYL1 SCYL2 SCYL3 STK40 STRADA STYK1 TRIB2 TRIB3 ULK4 VRK3

Column: mmc7.xlsx-inf_list-Overexpression
Caption: We detected 208 (16%) strong relationships (BP-R2 > 0.13) with infinite distance (Figure 4A; **Table S6**)  Table S6. Potential Signaling Relationships, Related to Figure 4
Genes (84): AK8 ALPK2 BMP2K BRD3 CAMK1D CDKL4 CIB4 CKB CKMT2 COQ8A CSNK1G3 DCLK2 DGKG DLG3 DUSP11 DUSP12 DUSP15 EPHA1 EPHB6 EYA2 FN3KRP FXN GCK GK5 GRK7 HACD1 HK2 HSPB8 IPPK ITPKB KHK MAGI1 MAP3K12 MAP3K15 MDP1 MEX3B MTM1 MTMR6 MTMR8 NADK NAGK NEK5 NEK7 NME3 NME8 NMRK2 NUP62 PAPSS2 PHKA2 PHKB PI4K2B PI4KB PIK3R5 PIP5K1A PIP5K1B PKDCC PLPP2 PLPP3 PLXNA3 PPM1K PPP2R2D PRKAG2 PRPS1 PTPN20 RIOK2 RPS6KC1 SH3BP4 SLAMF6 SNX16 SSH2 SSH3 STK32B STK32C TESK1 TK1 TNS3 TPTE TSSK1B TSSK3 TSSK6 TWF2 UCK2 ULK3 WHR1

Column: mmc4.xlsx-Binshape_raster_2-Marker
Caption: of a particular POI can affect different phosphorylation sites with dissimilar shapes of relationship (**Table S3**)  Table S3. Shape Clusters, Related to Figure 1
Genes (299): ABL1 ABL2 ACVR1B ACVR2A ACVR2B ACVRL1 AK8 AKT1 AKT3 ALK ALPK2 ARAF AXL BLK BMX BRD3 BRSK1 BRSK2 BTK CAMK1 CAMK4 CAMKK2 CARD11 CCL4 CDC25A CDC25C CDK16 CDK17 CDKL4 CHEK2 CIB1 CIB4 CKB CKMT2 CKS1B CLK2 COQ8A CRKL CSF1R CSK CSNK1A1 CSNK1D CSNK1G2 CSNK1G3 CSNK2A1 CSNK2B CTDSP2 CYCS DAPK2 DAPK3 DCLK2 DDR1 DDR2 DLG3 DUSP11 DUSP12 DUSP15 DUSP16 DUSP4 DUSP7 DYRK1B DYRK2 DYRK3 EGFR EIF2AK2 EPHA1 EPHA2 EPHA3 EPHA4 EPHB1 EPHB6 ERBB2 ERN1 EYA2 FER FES FGFR1 FGFR2 FGFR3 FGR FLT1 FLT3 FLT4 FN3KRP FRK FXN GCK GK5 GRK6 GRK7 GSK3A HACD1 HCK HIPK3 HIPK4 HK2 HSPB8 IKBKE IPPK IRAK2 IRAK3 IRAK4 ITK ITPKB JAK1 JAK3 KDR KHK KSR1 KSR2 LCK LMTK2 LYN MAGI1 MAP2K1 MAP2K2 MAP2K6 MAP3K12 MAP3K15 MAP3K2 MAP3K20 MAP3K5 MAP3K7 MAP3K8 MAP4K1 MAP4K2 MAP4K4 MAP4K5 MAPK1 MAPK12 MAPK14 MAPK3 MAPK6 MAPK8 MAPKAPK2 MAPKAPK3 MARK2 MARK3 MAST2 MATK MDP1 MET MKNK1 MKNK2 MOS MST1R MTM1 MTMR4 MTMR6 MTMR8 NADK NEK2 NEK4 NEK5 NEK6 NEK7 NLK NME3 NME8 NMRK2 NTRK1 NTRK2 NUAK2 NUP62 OXSR1 PAK2 PAK6 PAPSS2 PDGFRA PDGFRB PDPK1 PGK1 PHKA2 PHKB PHKG2 PHPT1 PI4K2B PI4KB PIK3CA PIK3CB PIK3R1 PIK3R3 PIK3R5 PIKFYVE PIM1 PIM2 PINK1 PIP5K1A PIP5K1B PKDCC PKMYT1 PLK1 PLK2 PLPP2 PLPP3 PLXNA3 PPM1A PPM1B PPM1K PPM1M PPP1CA PPP1CB PPP1CC PPP2CA PPP2CB PPP2R1A PPP2R2A PPP2R2B PPP2R2C PPP2R2D PPP2R5C PPP4C PPP5C PPP6C PRKAA1 PRKAA2 PRKAB1 PRKACA PRKAG2 PRKCA PRKCB PRKCE PRKCH PRKCI PRKCQ PRKCZ PRKD1 PRKD2 PRKG1 PRP4K PRPS1 PTK2 PTK2B PTK6 PTP4A2 PTPN1 PTPN18 PTPN20 PTPN22 PTPN23 PTPN4 PTPN5 PTPN7 PTPRA PTPRE RAF1 RET RIOK1 RIOK2 RIOK3 RIPK1 RIPK2 RPS6KA1 RPS6KA2 RPS6KA3 RPS6KA4 RPS6KA6 RPS6KC1 SGK3 SH3BP4 SIK3 SLAMF6 SNRK SNX16 SRC SSH2 SSH3 STK16 STK24 STK25 STK3 STK32B STK32C SYK TAB1 TAOK3 TBK1 TEC TESK1 TIE1 TK1 TLK1 TLK2 TNNI3K TNS3 TPTE TRIM27 TSSK1B TSSK3 TTK TWF2 TYK2 TYRO3 UCK2 ULK2 ULK3 WNK1 YES1 ZAP70

Column: mmc3.xlsx-Sheet1-Gene_ID
Caption: kinase (MAPK)/ERK, and stress pathways, and 5 non-signaling markers indicative of cell physiological states (**Table S2**)  Table S2. Antibody Panel, Related to Figure 1
Genes (50): AKT1 AKT2 AKT3 ATF1 BTK CCNB1 CREB1 CTNNB1 EIF4EBP1 GAPDH GSK3B H3-3A ITK MAP2K1 MAP2K2 MAP2K3 MAP2K4 MAP2K6 MAPK1 MAPK10 MAPK11 MAPK12 MAPK13 MAPK14 MAPK3 MAPK8 MAPK9 MAPKAPK2 MARCKS MTOR PARP1 PDPK1 PLCG2 PRKAA2 PTK2 RAF1 RB1 RELA RPS6 RPS6KA1 RPS6KA2 RPS6KA3 RPS6KB1 SMAD2 SMAD3 SRC STAT1 STAT3 STAT5A TP53

Column: mmc8.xlsx-pERK_rank-marker
Caption: phosphatome-wide study, we detected 54 POIs that activated ERK in the absence of EGF (**Table S7**)  Table S7. ERK-Activating POIs, Related to Figure 7
Genes (54): ABL1 ABL2 ALK AXL BLK BMX BRSK2 BTK CRKL CSF1R EGFR EPHA1 EPHA2 EPHA3 EPHA4 EPHB1 ERBB2 FES FGFR1 FGFR2 FGFR3 FGR FLT1 FLT3 FRK HCK JAK1 JAK3 LCK LYN MAP3K2 MAP3K20 MAP3K8 MAPK3 MAST2 MET MOS MST1R NEK6 NTRK1 NTRK2 PDGFRA PPP1CA PPP1CC PTK2 PTK2B RAF1 RET SRC TEC TYK2 TYRO3 YES1 ZAP70
